Source: Rummagene, which extracts columns of genes from supplementary tables. Genes are given as human symbols even where the study used another organism, and not in the table's order.

Genes (201): GRK5, TEC, EPHA5, FGFR1, GRK7, FGR, NEK1, TXK, FGFR3, KSR1, LIMK2, TNK1, SRMS, RIPK4, TNK2, GRK1, STK33, STK11, EPHA4, CSNK1G2, BRSK2, TBK1, TESK2, ULK3, BMPR2, MAP2K5, CHEK2, PIM1, CDC42BPG, TSSK2, MAP3K2, PAK6, TESK1, EPHA7, VRK2, EPHA8, NEK5, DMPK, ARAF, BRSK1, MAPKAPK3, CHEK1, INSR, CAMK4, AKT1, LCK, SRPK1, DSTYK, DCLK1, NIM1K, WNK3, RPS6KA2, HIPK2, PEAK1, NLK, NEK9, WEE1, MAPK3, MAP2K4, HIPK4, GRK4, EPHB1, RPS6KA6, PTK6, PAK1, VRK1, PAK4, NTRK3, FLT3, SNRK, TLK1, ZAP70, MUSK, MAP2K3, AKT2, PIM2, DYRK4, MAP3K6, DAPK1, NTRK2, BRAF, SRPK2, ULK1, STK16, CAMKK1, JAK2, TTBK1, JAK3, SIK1, SYK, RAF1, EPHA1, STK26, MAPK10, BLK, ALK, EPHA3, KSR2, DCLK2, DYRK2, MYO3A, GRK2, ROCK2, SGK1, EPHB2, PAK5, WNK2, DYRK1B, MAPK9, PASK, LIMK1, MAP3K3, NEK8, FGFR4, MELK, ROCK1, SIK2, LATS1, CSK, PIM3, GRK3, MKNK1, MKNK2, PAK2, SGK2, TAOK1, MAPK8, PLK2, PRKX, ABL1, IRAK1, MARK3, NEK4, HIPK1, DAPK2, RIPK2, JAK1, ULK2, MAPKAPK2, MYLK3, TYK2, DDR1, MAP2K2, EPHA2, DDR2, LYN, CAMKK2, PLK1, NEK6, EPHB4, CSF1R, GRK6, RET, NTRK1, AXL, PAK3, ITK, NEK7, CLK4, TTBK2, RPS6KA1, BTK, HIPK3, PLK3, CLK2, MAP3K1, NEK3, FER, EPHA6, NEK2, RPS6KA3, TGFBR2, SIK3, CLK1, EGFR, NEK11, MAP2K6, MAK, DYRK3, SBK1, MAP3K21, MYLK4, HCK, MARK1, MAP2K1, WNK1, EPHB3, IGF1R, CLK3, FYN, TNIK, LRRK2, LATS2, AKT3, PTK2B, IRAK4, TLK2, RIPK3, MARK4, MAP2K7, FGFR2
Column: Table_1.DOCX-0-Unnamed_0
Caption: Click here for additional data file

Paper: PMC8456034
